Gene lists read by software from the paper's tables and supplementary files (Rummagene). Names were converted to human gene symbols, whatever the organism studied; row order is not kept.

Genes (144): BSG BST1 BST2 BTLA C5AR1 CCR3 CCR4 CCR5 CCR6 CCR7 CD14 CD160 CD180 CD19 CD2 CD200 CD200R1 CD207 CD22 CD226 CD24 CD27 CD274 CD276 CD28 CD300LG CD34 CD36 CD37 CD38 CD4 CD40 CD40LG CD44 CD47 CD48 CD5 CD55 CD6 CD63 CD69 CD70 CD80 CD81 CD83 CD84 CD86 CD9 CD93 CD96 CDH5 CLEC10A CLEC12A CLEC9A CRTAM CSF1R CTLA4 CX3CR1 CXCR3 CXCR4 CXCR5 ENTPD1 ESAM FASLG FCAMR FCER2 FCGR1A FLT3 FUT4 HAVCR1 HAVCR2 ICAM1 ICOS ICOSLG IL10RA IL2RB IL2RG IL3RA IL4R IL6R IL6ST IL7R ITGA1 ITGA2B ITGA5 ITGAE ITGAV ITGB1 ITGB2 ITGB3 ITGB4 JAG1 JAML KDR KIT KLRD1 KLRG1 KLRK1 LAG3 LY6D LY86 MADCAM1 MCAM NCR1 NRP1 NT5E PDCD1 PDCD1LG2 PECAM1 PROM1 PTPRC PVR SDC1 SELL SEMA4D SIGLEC1 SLAMF1 SLAMF6 SLAMF7 SPN TFRC TIGIT TNFRSF10B TNFRSF11A TNFRSF13B TNFRSF13C TNFRSF14 TNFRSF18 TNFRSF1A TNFRSF1B TNFRSF25 TNFRSF4 TNFRSF8 TNFRSF9 TNFSF10 TNFSF11 TNFSF4 TNFSF8 TREML2 VCAM1 VPREB1 VSIR VTCN1 XCR1
Column: Table_3.xlsx-geoMFI_CD4_gate-GeoMFI
Caption: distinctive pattern of expression at both days 1 and 7 ( Figure 5A and **Table S3**)  List of all LegendScreen markers and their GeoMFI values. Complete list of all LegendScreen antibody markers and their associated geometric MFI values  Click here for additional data file

Genes (53): BSG BST1 CCR3 CCR4 CCR7 CD160 CD2 CD24 CD274 CD276 CD300LG CD34 CD44 CD83 CD9 CD96 CLEC12A CRTAM CX3CR1 CXCR3 CXCR4 ESAM FCAMR FCGR1A FUT4 ICAM1 ICOSLG IL2RB IL3RA ITGA2B ITGAV ITGB3 JAML KLRK1 LAG3 NCR1 NT5E PDCD1 PVR SLAMF1 TFRC TIGIT TNFRSF11A TNFRSF13B TNFRSF13C TNFRSF14 TNFRSF18 TNFRSF4 TNFRSF8 TNFSF11 TNFSF8 VPREB1 XCR1
Column: Table_3.xlsx-summary_with_fold_change-Antibody; Table_3.xlsx-summary_with_deltas_only-Antibody

Genes (43): BST2 C5AR1 CCR5 CCR6 CD180 CD200R1 CD207 CD28 CD34 CD40 CD40LG CD63 CD69 CD70 CDH5 CLEC9A CSF1R CTLA4 ENTPD1 FASLG FLT3 IL10RA ITGA1 ITGA5 ITGB4 KDR KIT KLRD1 LY86 MADCAM1 MCAM PDCD1LG2 PROM1 SDC1 SIGLEC1 SLAMF7 TNFRSF10B TNFRSF1A TNFRSF9 TNFSF10 TNFSF4 TREML2 VTCN1
Column: Table_3.xlsx-summary_with_fold_change-Antibody_1; Table_3.xlsx-summary_with_deltas_only-Antibody_1

Genes (49): BTLA CD14 CD19 CD200 CD22 CD226 CD27 CD36 CD37 CD38 CD4 CD47 CD48 CD5 CD55 CD6 CD80 CD81 CD84 CD86 CD93 CLEC10A CXCR5 FCER2 HAVCR1 HAVCR2 ICOS IL2RG IL4R IL6R IL6ST IL7R ITGAE ITGB1 ITGB2 JAG1 KLRG1 LY6D NRP1 PECAM1 PTPRC SELL SEMA4D SLAMF6 SPN TNFRSF1B TNFRSF25 VCAM1 VSIR
Column: Table_3.xlsx-summary_with_fold_change-Antibody_2; Table_3.xlsx-summary_with_deltas_only-Antibody_2

Paper: PMC7649347
